Paper: PMC8541270
Source: Rummagene, which extracts columns of genes from supplementary tables. Genes are given as human symbols even where the study used another organism, and not in the table's order.

Column: metabolites-11-00707.nxml--Compound
Caption: in at least 2 of the 3 replicate experiments (summarized in Table 1 and **Table 2**)  Putative biomarkers emitted only after freeze–thaw damage to Microchloropsis gaditana cultures and not present in time-matched, healthy M. gaditana controls24 hF1F2F3F4F5F6F7F8F9F10
Genes (8): F2, F5, F9, ATP5PF, F10, F3, F7, F8
